Source: Rummagene, which extracts columns of genes from supplementary tables. Genes are given as human symbols even where the study used another organism, and not in the table's order.

Genes (5): CCN2 COL1A2 COL3A1 SMAD3 TGFB1
Column: v1.xml-Table_1-Gene

Paper: PMC4222071
